Paper: PMC3879645
Source: Rummagene, which extracts columns of genes from supplementary tables. Genes are given as human symbols even where the study used another organism, and not in the table's order.

Column: 1755-8794-6-58-S6.xlsx-Sheet1-name
Caption: differently methylated in fetal trisomy 21 skin and muscle, and five genes (RYK, CASP10, MAP2K**6**)  Additional file 6: Table S6Overlap of our DMPs with DMPs from the Kerkel study [18]  Click here for file
Genes (28): VENTX, PDHX, TCP10L, TNXB, ALKBH7, HOXA2, EIF4E, HOXB5, VSIG2, NAV1, HOXA4, CHD1L, RAB37, KCNA1, CHST13, SLC52A3, SH3BP2, MEOX1, GRM6, FUT6, SUMO3, CTBP1, CPT1B, SLC4A11, PLOD2, MAP2K3, CETP, MRPL55

Column: 1755-8794-6-58-S2.xlsx-topt_with_cluster-Closest_TSS_gene_name
Caption: Using a linear model fitting method, we found 9,98**2**  Additional file 2: Table S2Table of CpG probes that are significantly differently methylated between DS and control participants  Click here for file
Genes (1714): PRKAA1, SNAI2, ARID4B, TPRG1L, ARHGEF16, TNNI2, MOCOS, DDX18, PLK3, FNDC1, GRB10, CS, GXYLT2, ITGB7, VIM, PRND, DPYSL2, DIP2A, VN1R3, PRKACG, GPRIN1, KCNE4, RNASET2, THUMPD2, FHAD1, RXFP3, PIP5K1C, OVOL2, SLC9A4, GSG1, AOC2, AGRN, DYNC2H1, GOLGA4, WNT3, PIP4P2, TNFRSF1B, KCNU1, SPTBN1, TACR2, CLCN7, KCNMA1, RPTOR, CKM, GRM6, ECT2L, GPM6A, AFG2B, FOXO3, DLC1, SHISA3, S100A8, LTC4S, IL31RA, MOV10L1, EYA4, MT1G, HNRNPUL1, MTLN, FA2H, IGSF10, ZNF580, CPNE1, LYPD1, ZSWIM9, SCGB1D1, STARD5, BRAF, MAST4, FOXN3, KLHDC4, CAV3, EFHC1, KSR1, PNLDC1, P4HA2, NLRC3, GLI3, ANGPTL1, C17orf67, ABCA4, ANKLE2, P2RY6, SYTL3, FOXK1, RAB11FIP4, MDGA1, AIM2, KRAS, SH2B2, FGF14, TPRA1, RFTN2, LANCL2, NKAIN3, CFL2, LYRM1, GBX1, DSE, LRRFIP1, PAX8, SPRR2A, CHTOP, DDAH2, IFT81, S1PR1, SPATS2L, BCL11B, SLC38A10, ZIC2, ZNF423, HRH2, FOXF2, CCDC144A, GCNT4, CLIP2, IRS2, PLEKHF1, AGPAT1, QSOX2, WDR45B, PDZRN4, BCL2, KLF6, MSX2, BRI3, RANBP3, ZNRF1, APEX1, MYC, KCNA1, HSD17B2, GSE1, FUT2, TDRD9, DACH1, TOR4A, SC5D, GALP, NAALADL2, COX6A2, HAGHL, SUN1, RETREG1, SPATA7, SERPINA12, SRPRB, CST9L, UBIAD1, TRA, ACSL6, MAP1LC3A, RXRA, C6orf89, OBP2B, SNX8, MYO10, SLC1A2, PRELID2, PLPP3, EDIL3, NUDT16L1, MAP2K3, PDE1C, CASZ1, ADRA2A, HLF, CPA3, MYLK3, DES, HPCAL1, TMTC2, CSRNP3, CNNM3, ASPDH, KCNQ1, ATP6V1C1, BMERB1, TCF7, TEDC2, LYZ, ZNF837, IL32, HMGN4, CCER1, ITGAE, AFF1, VWA2, PPM1H, KLC1, VRTN, TRIM15, NME3, GP6, SBNO2, ACTR8, ELL2, XDH, TAF1D, NKX2-4, INSM1, SLC22A11, ROS1, FCHO1, ANKRD63, GATD3, UBE2O, ANO1, TRERF1, RAB37, C19orf38, SWAP70, STAR, CEP170B, ADGRE1, S100A7A, CFAP300, FCF1, RAB4A, SLC44A4, NAPSA, CEP89, MCF2L2, BLOC1S4, ZNF668, IZUMO1, ARHGEF4, JCAD, CHIT1, PLA2G6, KIAA1217, SRSF5, SOX18, ARHGAP8, C3orf62, TMEM190, WNT5A, AFAP1L1, PLET1, SAMD11, NBEAL1, SHB, ZNF420, MRPL21, KLHL17, S100P, SH3TC1, DMAC2L, CD200R1L, GNPTAB, RESP18, USP36, UBE2N, SERPINF1, RIN3, GLI2, JPH3, CHLSN, NTN1, OTX1, GPR20, LRRC8B, MTNR1B, MKNK2, TOMM5, TSPAN4, ANKRD9, ITGA6, CEP68, WNT7B, TBC1D19, METTL24, GJA1, FOXP1, NRIP2, WHRN, REEP3, MAP4, NAT14, PDE7B, SCP2D1, ZNF273, ARHGAP22, KHK, SDR16C5, STAC, RPS6KA1, CENPF, SHH, SLC20A2, ACTL7B, LMO1, OSCP1, CLIC3, SULT2B1, DMRT3, TSPAN10, ARPC2, CNTN3, SCN11A, YPEL3, KASH5, RBM38, DMRT2, ASCC1, MACF1, TP53AIP1, FOXE1, SORBS2, AP2A2, CAMKK1, TRPM8, B3GNT7, AKAP9, ANKDD1A, DHRS12, COLEC10, GPR153, MAP4K4, IGFBP3, INPPL1, LEF1, PDE7A, NDRG1, NRCAM, KLRK1, IHO1, PALM, EVC, MCHR2, DOCK10, ABCA10, PGF, BCAT1, KRT32, RNLS, NNT, SLC51A, ASB4, F3, HIVEP3, TNFRSF9, COL24A1, DRGX, TNXB, C17orf100, GRK6, CALML4, ITGA9, HLX, ART5, ARHGEF37, TBPL1, TCEA3, DCLK1, ADISSP, KMT5B, AMIGO3, NUAK2, DDHD1, ZNF583, APOL3, NOXO1, TAF4, PAQR4, PLEKHA7, DLX4, TMEM18, KIAA1614, THADA, OR10AD1, GREB1, DIAPH3, FBXO17, HCN2, TESMIN, P4HA1, KAZALD1, TMC8, DYNLRB2, C7orf25, FGFR3, CACNG8, E2F7, PRDM2, TMEM204, COLEC12, H1-7, CCDC102A, EDEM1, DOP1B, PARP9, TMEM177, ZNF391, PCDHGA3, ATG9B, TNPO2, PKDCC, RAB11FIP3, CPZ, AKAP1, AIMP1, ACMSD, LMF1, PNRC1, BUD31, HS3ST1, ZNF608, SLC6A6, CA13, ZAN, PLXND1, DSCAM, ZNF800, TMEM154, SLC23A1, MT4, GPR85, BAG6, CALCRL, FILIP1, ITPRIP, MED13, KCNE1, SLC16A7, RAMP1, GLCE, UBLCP1, ADGRF5, SDK2, KCNK18, ANKRD26, PLEK, ACOX3, VAV2, PSD4, LARP1B, GADD45B, SPTBN4, ESRP2, TFCP2L1, CA12, CELSR3, NEFL, VNN1, NPAS4, BCAR1, TGFB1I1, H6PD, SLC8A1, KRTAP12-4, FIGN, ADI1, SLC6A19, SLC12A8, ZNF287, ATP10A, DYNC2I1, PPFIA3, NRIP3, GPR68, RPL28, DZIP1, CDH3, AZU1, MN1, BAIAP2, AURKC, ARHGEF10, HSPA12A, KCNS1, CHST1, PDLIM3, PRDM1, SLC44A1, ATXN7L1, FAM81B, PODXL, BRF2, XRCC3, DUSP7, PCDHGA5, CPT1B, ZNF785, NME6, ABAT, FAM171A1, ITPRIPL1, SPECC1, PSMF1, CSF1, LARGE2, WHR1, GJB2, PARN, SLC9A2, CATSPERQ, PCDHGA12, CHMP7, FFAR2, ADRM1, AHNAK, OPCML, EVA1B, TBC1D5, ZNF544, DNMT3A, MAGI1, AGPAT3, OTUD7A, ASXL2, RPE65, GPR45, LY6D, THSD4, RNF114, ATXN7, NTS, DSC1, SLC11A2, PACSIN3, WDR5B, PCDHGA6, CHL1, TUSC3, PLA2G4C, SCML4, FURIN, MAL2, WFS1, SLC17A9, CMYA5, GJA3, DRC10, PTCH1, HLA-E, LPGAT1, XPO7, FGFR1, RTEL1, NCAN, WASF3, EID3, PTPRN2, SHISA4, SPRED3, ALDH1A2, CBFA2T3, TANK, DLX3, F2RL1, CHMP3, SERTAD4, GTF2B, FUT6, FAM193B, MGAT5, FBXO33, NAMPT, ZNF23, TMPRSS3, MUC5B, IRX1, CEP128, ARHGAP12, SOX1, SIRPB2, REXO1, KIAA0408, SDHA, HUS1B, PHF19, PFKFB2, MYORG, PPBP, MYLK, EVI5L, DND1, MTUS1, HMGN1, TPD52, SIPA1L2, TEX26, ITPR3, HLA-DMA, SLC10A1, PKIA, CHST13, LATS2, CPEB2, ACP3, FAM133B, BPIFB1, TBL3, ADCY7, AGPAT4, RASIP1, SZRD1, TMC4, PALMD, RAD50, MATK, TENT5A, CHMP4C, TMEM100, NSL1, IFFO1, DLX1, TP53BP2, NCOR2, CGAS, KRTCAP3, NAP1L4, SLC45A1, ARMC7, CYP2C19, AGAP3, KCNA5, ADAMTS10, DNAJB6, GBGT1, NR5A2, COL11A2, HMGB1, ALKBH7, EPAS1, EPHX1, R3HDM4, NKIRAS2, GFRA4, SERP2, TNFSF13B, DHRS9, TMA16, KRT31, PROM2, NADSYN1, CELF1, MAP7D1, ZNF536, CRISPLD2, BTG2, WAPL, COX4I1, ZNF670, ATOH1, CHI3L1, LHFPL7, SLFN11, AVIL, ST3GAL5, ZNF415, C5orf52, WDR33, MROH6, DSCAML1, SPEF2, WDR83, SCARF2, ACADL, RNF44, C1QTNF6, TMEM151A, KDM2B, LY6K, LEMD2, RARA, MAP2K6, CUEDC1, SLC67A1, ANKRD23, SETD1A, NRARP, ZNF385A, RAPGEF2, CACNA1H, CXCR2, PKP2, UNC45A, HDDC3, POLR1A, ITPKA, HEBP1, ZNF318, PCDH7, MAG, CCM2, PDE10A, RIMBP2, NECTIN4, LCK, TRAF3, PLA2G2A, FAM76A, LCP1, DTNA, TREM2, TBX5, FLI1, GOLGA3, HIPK4, CDC42SE2, POU5F1B, SLC4A11, PGBD5, NPAS3, ELFN1, CRTC1, SP3, RYK, YEATS4, CORO1C, NRXN3, SPPL3, ALLC, MAF, ATP13A5, POGLUT3, MPRIP, TJAP1, PDE12, BCL2L1, ADGRB3, ZKSCAN4, PXDC1, TRANK1, ZBTB16, SPRY4, ZNF710, WWP2, SYT5, PCOLCE, TMEM37, RAVER1, FAM234B, LPCAT4, HLA-DRB5, FLOT1, PTS, ABCF3, PCGF3, GTF2IRD1, IL23A, PDE4D, CLIC4, TTL, ZC3H12A, ATP2B1, SGK1, HMG20B, WWOX, CYB5D2, ATXN7L3B, TCERG1L, HIPK1, EGFR, GNA12, MB21D2, DLL1, FOXRED2, PIK3IP1, DNLZ, C1QL3, OSR2, PPP1R13L, DYRK1A, HSD17B12, NRP2, NFIB, SSUH2, SYN3, STC2, CARD8, MYOF, CARHSP1, SLC45A4, IZUMO1R, C1QTNF4, LRCH3, TUBA3E, PHLPP1, UBR7, CAPN14, TMIE, MTA2, LSM7, IRX2, SLC20A1, EYA1, GLB1L3, ULK1, ELMOD3, USP31, KCNG2, ZNF570, ABTB3, LPAR6, WDR27, STMN1, ASB2, NAV1, ASAP1, TP53RK, ZNF44, PROM1, SLC50A1, TRMT11, SERPINB6, ZFAT, BSG, SAA4, LUC7L, ZIC5, CCR2, CMIP, C2orf80, GRHL3, CHAD, HHAT, BAZ2B, DEPDC7, ETFBKMT, PALD1, JAM3, UBASH3A, C1R, HSPB8, PPP1R18, WIPF1, SCNN1A, CAPN10, CTSB, CD44, CD2, RNF150, CACNB2, PLEKHN1, PNMA2, SYNPO, DOK7, TMPRSS12, ETV1, HOXA2, CRELD2, PTPRF, CD47, FSHR, PCDHGA2, HLA-DQB2, ABCC4, PRTG, FBRSL1, GTF3C5, PPA2, MMP17, GRIN2A, NCALD, BTNL9, ZFP1, C15orf40, ANPEP, FGF18, MED1, TMEM131L, COL5A1, RCCD1, PIGZ, PDE11A, LIMD2, TMEM131, KCTD16, RAPGEF1, SLC1A5, URAD, C10orf88, SNAI1, SH2D1B, SARM1, NEUROD4, TTLL11, MRO, DBNL, CETP, COL9A3, SRRT, SYK, EFNB2, OPLAH, GOLM2, STK24, LENG1, TMIGD2, OGDH, MUC2, ACTN1, SLC14A1, TRPM2, CCDC9, PSD3, MRPL33, TIMP2, DPYD, RFT1, MGAT1, WFDC5, TTYH3, CST7, ZBTB10, HDGFL3, TRIP6, NR3C1, INSYN1, TINAGL1, DGKH, MTERF1, NOTCH4, NFATC1, MEIS1, RAB31, TRAPPC9, RIPK4, SIRPA, BARX2, MEI1, VPS37B, TMEM72, DRD4, RASL10A, ETNK2, MAPK11, LY6G5C, SH3BP2, CDA, MGAT5B, CILK1, POTEA, FSTL4, FBXL7, BTRC, SDHAF1, C1orf159, RBKS, FOXK2, IL10RA, ECE1, TGFBR3, SH3PXD2A, CYP11A1, CDPF1, DNMT1, C1orf35, MMADHC, TSC2, USP6NL, CNIH3, ATP9B, GPCPD1, JPH2, IL16, PGCKA1, PPP2R2C, KREMEN2, PLIN5, P2RX1, KLHDC7B, TWIST1, GAP43, SNCAIP, CLIC6, KLK11, FKBP2, LAG3, TBC1D1, SPTLC3, ARID5B, KCTD18, ADARB2, NKAIN2, USP29, RNF207, ATXN1, MOB4, PON1, SOX8, BOC, TNNT3, TMPRSS2, BRPF3, PCDHGA4, DAXX, IGFL3, TOM1L1, C1QL4, LSS, CREBBP, BIN1, VENTX, STING1, MAP4K1, SLC16A3, LHX5, TMEM167B, PRKAG2, APC2, GSX1, GGA2, BCL6, MICAL2, NAPRT, DENND2B, FGFR2, ESYT2, SORCS1, ZSWIM6, DCDC2, CRYGD, STK38L, ALG6, MEF2A, GRIA1, GAS2L2, CCDC88C, PLEKHF2, TMEM240, NOX3, ACO1, XIRP2, MST1R, RYR1, INHBB, NEURL3, TNS2, PIWIL1, EMC10, TUBB8, NAV2, CRISPLD1, MEF2C, MOB3A, OLR1, GYPC, BCAS3, BBS5, TTC29, TCEA2, DPEP1, FSCN1, SH3BP5L, EGR3, BMP1, PLD6, DMAP1, NHERF1, C16orf95, LUC7L2, SLCO3A1, JAKMIP3, FYB1, MCF2L, NUP153, FRMD4B, SLC16A5, CUBN, IRX3, ENPP6, NFAM1, RSL24D1, OR1F1, NPIPB7, RTN3, FBRS, CENPM, MLC1, AP5Z1, TIMP3, TGFB2, CAMTA1, ACVR1B, PXDN, GORASP2, DGAT1, ZNF615, USP14, HS3ST3A1, C7, ZFP57, FER, SCARA5, IGSF9B, APOLD1, FBXO25, GPRC5C, VGLL4, EIF4E, TP73, APLP2, RAB38, CPNE4, PSMB8, ZBTB8B, DGKB, C1orf226, TEX29, TRIM2, ARHGAP20, SETD1B, LMO3, TTC14, RGS12, PDAP1, HIPK3, DEFB136, RUNX3, FEZ2, NRP1, PARD6B, EIF4G3, PCDHGA8, H3C7, TGFBR2, TNRC6A, UTP25, ZCCHC14, MINK1, GPAT4, BUD13, ZNF311, MTMR9, GABARAPL2, MACC1, TUBB2A, LMO7, ZNF532, TRPS1, ANKRD28, TMCC2, PRRT3, RBP5, COL9A1, TOP1, LMTK3, HYAL1, CARTPT, TSPOAP1, PTGER4, DUS1L, ACRBP, UBE3C, ATG4C, SP110, RNASEH1, CIMAP1B, PLCH2, SLC44A2, TNRC6B, DUSP2, MARCKS, ZNF395, ZNF385B, TBC1D10C, TMEM67, YWHAZ, AGTPBP1, CHST3, GPATCH3, RRAGC, ATPAF1, ROBO2, SIGLECL1, GPSM1, OLFM1, ALAD, CCBE1, IL1R1, AGK, TNK1, PODNL1, ARF1, CADPS2, SCARA3, ST18, UPF2, CFAP53, ADAM23, OTULINL, GRIK4, TGOLN2, CCDC166, B3GNT6, DQX1, NTMT2, MOB2, RRP15, PPP1R27, SEMA6C, LYSET, POLRMT, CCNA1, CLXN, SOFU1, TSPAN18, IGFL2, ZNF573, ACTA2, PHYHIP, CASP10, TFAP2A, MTUS2, PIP4K2A, IGFBP2, PLOD2, CPLX2, CHST12, PCDHA4, RPS6KA2, FEZ1, THAP4, VSIG2, MLX, DDR1, CCDC34, ADAMTS3, AGAP1, OR10A4, CAMK2B, NRXN2, RGS17, IGF2BP1, THEM6, KCNV1, PTPRCAP, EML6, GCKR, ARHGEF15, TEX14, AQP12A, CAMKK2, FLYWCH1, TAF1B, ABR, GSX2, COL4A4, PDHX, UNKL, KCNK5, ADGRL4, C1QTNF9, CEP120, SLC2A5, OTUD1, DOCK4, KBTBD11, SAXO6, MRI1, MYT1L, PEX10, ARPC1B, N4BP1, SFN, WDR97, BMAL2, MAFG, RNF145, PRKAR1B, SPEN, HIGD2B, NCF4, HES1, EFCC1, ATP8B3, ALG1, ATOSA, GPN2, ZC3H12D, TNFRSF8, MRPS22, SRGAP3, SRPK2, SPATS1, PLCB1, TUBGCP3, TRIM29, MCTS2, DIO3, SCMH1, DTWD2, ESR1, TIGD2, LAMB4, LDHD, SLC52A3, PDZRN3, KL, CLEC1A, KIF25, C11orf21, DNAH17, DENND2D, GABRB3, FZD10, ANGPTL2, GLI4, SLC35G3, ALPK1, CCDC149, IFITM3, SGPP2, ALKAL2, TRIM8, EXOC3L4, ALS2CL, CPEB4, ACE, LRG1, SLC22A1, EPHB1, PDZD8, NDRG2, PPIE, PDXK, OSBPL9, TACC2, RAI1, RGS2, WNT9A, IFI27, ADGRG1, HPS1, SCOC, RANBP3L, PROC, KLHL38, PPM1F, PFN3, CFH, ZNF496, CTF1, HOXA3, CNOT6L, CYRIA, LRRC73, HECTD2, TOB2, CD74, S100A9, CEACAM18, ZBTB17, ANKRD34A, NFIC, PLAU, LITAF, HOXA4, LONRF2, VWC2, HP, LYN, SLC12A7, ELL, TAP1, PTPRJ, PPFIBP2, RGMA, TTC7B, NFATC2IP, GSDMD, BRF1, FERMT2, TNFAIP3, RAB3GAP2, RASSF5, MGMT, COX19, ISL1, EPHB3, CPT2, FAM177B, HPD, ST3GAL6, NCCRP1, EML1, PLBD1, TENM4, SYNGR1, KRTAP9-2, TBC1D12, PLTP, ENOX1, ATG7, ESRRG, SIVA1, SYT3, CEP41, CHD7, SMAP2, HSPH1, SPG21, MRPL44, NAGLU, LIN54, CTBP1, LFNG, MAPKAPK2, LY6G6D, ARID1B, DAOA, DAB1, LRFN2, TTYH1, RPS18, GALNT3, BNIP3L, RASAL3, GGT1, GJD4, EBF3, HYDIN, STC1, HDAC4, PPP3CA, SLC51B, PSMB9, ABCA13, FRMD4A, SPTLC2, ERLN, NUAK1, TBX1, F10, GADL1, TMTC1, SMAGP, MORN1, RCC1, C14orf180, GEMIN7, HIF3A, ZNF831, CCDC102B, TIMM50, SIK3, PRR5L, STON2, MNMIP1, DISP1, STAT1, SACK1H, KCTD11, ZNF721, TRIB1, C1S, WNK4, TNFSF10, ABHD5, MED30, GP1BB, CHD1L, SFRP1, GUSB, DNASE2, SLC25A48, FAM3D, BHLHA9, TSNARE1, LRRC61, C12orf75, RASA3, GPX4, ANK2, CYP4Z1, JADE1, BCL2L11, CLN6, MRPL55, ODC1, TSPYL5, RGS10, OXR1, DNAH6, USP6, PNPLA1, PLEKHG3, ITGAX, TMEM184B, FAM110A, QTGAL, CHRM3, FGF12, LRRC26, SPIDR, ZNF30, CSGALNACT1, BNIP3, ADAMTS17, TSPAN9, TAC1, NKD1, NANOS2, FEZF1, DUSP29, CUX1, DAPK3, PLSCR1, MKRN2, TFAP2C, HSH2D, ZBTB20, ACTL6A, SPOCD1, DERL1, NSG1, ICAM4, ADCY5, CACHD1, NSG2, C2orf76, IGFBP5, MBNL2, MESP2, RPL24, GIMAP5, TRIM72, CAPN3, SLC25A18, HCK, LEFTY1, CCDC177, PHACTR2, ARHGEF7, NPBWR1, NTSR2, RNF213, CCDC17, KIF4B, RHBDD2, C1QL1, ITPRID1, CPLX1, AUTS2, ASIC4, C11orf87, ATP5MJ, CCS, GPR35, ASB10, VRK2, NUDT12, OR1D5, ASRGL1, CCDC80, SLC15A3, CDYL, GPT, ADORA2A, ZNF497, CENPB, PROSER2, EPPK1, TAPBP, TFEB, KIT, LPP, GRTP1, NENF, MYO1E, HOXB1, JAML, RBPJ, DECR2, RHOBTB2, CDCP1, MPP3, ANXA11, QRFP, TTC32, SLC12A5, PABPN1L, MEOX1, CEBPD, HAUS5, TNFRSF25, SLC39A14, HOXA5, LY6E, CLBA1, ANXA13, PALLD, RAP1GDS1, CDK20, NCK2, DLX5, NXN, UTRN, NFKBIA, PCDHGC5, PKIG, MSMB, ATP11A, ZC3H3, ITGB4, SUMO3, DDA1, DGKD, MAD1L1, CDH11, IGF1, ALG10, SAA1, GABBR1, SRCIN1, MEIS2, SFTA2, EPS8L1, EXOC3, PIP, RIN2, DPF3, TUBB, REC8, TMEM174, MCC, FAM184A, RASSF6, RUNX1, PFKFB3, KLHL29, ARHGAP23, RFC3, UPP1, IGF1R, SNX10, FAM107B, MED4, NME5, PURB, HOXB6, COL13A1, CDH22, HOXB5, GET4, PANK4, DNASE1L2, A4GALT, TFAP2B, NDRG4, JMJD8, IQSEC3, ADTRP, SHOC1, GPER1, RSPH3, TMEM98, LPO, GPX6, ST6GALNAC1, DYNLT1, AMTN, CTNNA1, AARD, CREB3L1, ZNF200, PJA2, SOX2, RYBP, UCN, DUSP10, CABLES1, MYOM2, PITX1, EXD3, ZNF827, KIF13A, MZF1, WFIKKN2, TPPP, IGFBP4, TOX, BLVRA, GSDME, CD82, TRPC4AP, PPP1R16B, TLR6, SPATA33, XYLT1, ANKRD50, SDK1, PITRM1, TCAF1, C3, LGALS3, MAMSTR, GRM3, FAM13A, SLC9A3, SPOCK1, SYT8, PAOX, ARHGEF28, UBE2V2, MAP1B, PXK, EIPR1, YLPM1, ADGRG7, HIF1A, ADCY9, LRRC24, TCP10L, PLK5, BCKDHB, PEAK3, EXOC3L2, ARHGAP5, MIB2

Column: 1755-8794-6-58-S2.xlsx-topt_with_cluster-UCSC_REFGENE_NAME
Genes (845): RNF44, STAT4, CYP4Z1, GPRIN1, CCBE1, SDHAF1, OTUD7A, USP31, CRISPLD1, WNT3, SLC9A2, RNF114, TRMT11, ALG6, RGS17, PIP4K2A, TIMP2, PAX5, FBXO17, BAHCC1, C1QTNF9, ST18, SLC12A8, UBR4, TBC1D1, WDR97, GRM3, VSTM4, ELL2, TRPM8, COL24A1, ENPP6, KIAA1614, NME5, RAB11FIP4, ST6GALNAC2, HS3ST4, NAV1, MTCH2, VRTN, MED1, PGF, SPINK8, COX6A2, ZNF608, NEURL3, PDE7B, ASPSCR1, SFTA2, S100A8, XKR4, DES, CRYGD, SH3RF3, LMF1, TRIM72, NKAIN2, CUEDC1, NAPSA, CAPN14, H6PD, ZIC2, TIMM50, SCP2D1, FAM184A, RGS10, ARPC1B, TP53AIP1, CGAS, EDEM1, CAMTA1, ARMC7, NRIP2, GAS2L2, VIM, MN1, C1orf159, GREB1, WWOX, DSCAML1, CHST3, IFT140, CORO1C, BPIFB1, HDAC4, HYAL1, CYP11A1, PCDHGA1, OR1F1, TENT5A, RPS6KA1, MRPL44, FAM107B, TCF7, BMAL2, CACHD1, UBE2O, TAF1D, S100A9, SYT5, ATOSA, GRK5, DTWD2, MYORG, CATSPERQ, NTS, MARCKS, ATP9B, LIN54, ANAPC16, SLC7A1, HCK, TEX26, CARMIL2, HSPA12B, ADI1, DNAH17, SCN11A, KLHDC7B, LHX5, RASA3, BLVRA, MAP2K6, VWA2, COL5A1, NECTIN4, NPAS4, XKR6, TPPP, A4GALT, EXOC3L4, HLF, GBGT1, RIPK4, ZNRF1, LPP, GALNT3, TMEM151B, GET4, CARD11, GNG7, WNT9A, EIPR1, NID1, NFAM1, GLB1L3, SYT8, KLHL17, CCDC9, TMC8, LAMB4, PDE12, SH3PXD2A, SLC1A2, TNRC6A, CRISPLD2, SAMD11, MACF1, DENND2D, ITPRID1, SCML4, MYLK3, SPEN, TP53RK, FBXO33, STAC, CPLX1, PHAF1, DQX1, ATP8B1, SPTBN1, LMTK3, EXOC3, GRM6, SIK3, SDHA, CCR2, ABCF3, PLD6, FNBP1, DPYSL2, CCDC17, CS, MOCOS, MYO1G, SKI, ZNF287, PYCR2, ZNF668, FAM13A, HSH2D, SCNN1A, OBP2B, MYOM2, LRRC8B, DOCK4, PDE7A, YEATS4, SH2D1B, TRAPPC9, PNRC1, ZNF496, CDH22, TLR6, RPS18, MEIS1, UBE2V2, PLK5, ZNF670, TAP1, SPRR2A, ADCY9, USP29, STING1, NOX3, CDH11, TRIM15, IGFBP2, SRCIN1, LRRC73, TRIM29, GLI2, TPRA1, PLPPR3, ACRBP, TRANK1, RUNX1, WWP2, HSPB6, GALNTL6, NAV2, PSD3, IGSF10, SORCS2, MED13L, ITGAE, TMEM184B, ZNF827, RPS6KA2, GPR68, RFT1, CLIC3, ZC3H3, NELFB, BRF2, KRT32, SDK1, EPHB1, PDXK, IGSF9B, LPGAT1, BCAT1, XYLT1, MAPK11, UBLCP1, NAGLU, SBNO2, FER, C14orf180, EXOC2, FA2H, WNT7B, EPS8L1, CHMP4C, C11orf87, SNAI1, SNX10, R3HDM4, HOXA4, RALGAPA2, NOTCH4, B3GNT7, TOX, MYO10, MEFV, NAGPA, MROH6, UNKL, NTMT2, SERPINA12, ZBTB8B, DLX3, KEL, PKDCC, PFN3, SUFU, HCN2, INPPL1, ACADL, OLFM1, NBEAL1, MUC2, TRIM61, PRRT3, DOCK10, RNASET2, SNX8, SPIDR, FAM162A, DNAH6, MB21D2, FILIP1, KAT6B, KCNG2, HMGN1, LSAMP, TGFBR3, TROAP, EYA1, ESPN, MOB3A, C6orf89, DOT1L, MUC5B, CNIH3, SLC44A2, CDPF1, MCF2L, ZFP1, CMYA5, ZNF536, STK24, STARD5, PALMD, NUAK2, WFDC5, ADORA2A, VENTX, CCDC102A, S1PR1, MTCL3, NXN, UBIAD1, IGF1R, RALGPS1, MYT1L, IL23A, MYO1E, SLC20A1, PXDN, DNAJB6, CASZ1, GLI3, RIMBP2, CAPZB, GPSM1, FBXL7, HIPK4, C1R, EPHB3, DEAF1, SPEF2, PHLPP1, MDGA1, ASXL2, UTRN, FSTL4, ANKRD28, PTGER4, GRTP1, SPRED3, TNS2, ANKFY1, SMAP2, EPHX1, NANOS2, ACE, IL31RA, CHL1, CYRIA, DECR2, BAZ2B, SUMO3, SPAG5, TRPM2, CDH13, DDA1, CHST12, NIBAN1, EXD3, DNASE1L2, CPLX2, DDAH2, SLC17A9, NME3, ABCA13, FOXK1, BRAF, SPOCK1, ESRP2, TDRD9, ZNF497, QTGAL, AARD, RAB37, METTL24, RAI1, TAF1B, CHI3L1, ITGAX, PIK3CD, DISP1, EHMT1, NTSR2, PRKCA, TNFAIP3, SLC15A4, CCDC88C, SPTLC3, NHERF1, CPA3, TBC1D10C, DCDC2, RIN2, GXYLT2, NEUROD4, ADAM23, TMA16, TMEM37, TMEM131, MCF2L2, RNF150, AP2A2, PRKRIP1, KBTBD11, RASAL3, SCNN1B, STC2, PEBP4, SETD1A, THAP4, CHRM3, RPL24, ITPRIP, AKAP1, TMIE, ZBTB17, EIF4G3, LRMDA, TMEM181, PEAK3, ITPKA, F10, SLC12A7, TTC29, SCARA5, PPBP, C2orf80, LRG1, COLEC10, C2orf81, KCNA1, MACC1, ADGRE1, TMCC2, IGFBP4, ZNF710, KASH5, EEF2, SLC9A3, ZC3H12A, CHD1L, QSOX2, ADAMTS10, ZBTB16, LY6G5C, MYBPC2, SLC52A3, TMEM263, JPH3, C3, KCNV1, RXFP3, BRPF3, ZFAT, DLC1, SLC7A8, MYO1D, ANAPC2, S100P, HSF1, UTP25, SYNPO, RNASEH1, SOX18, GUCY2C, SLC11A2, AMH, CENPF, ABHD5, PLCH2, SLC16A5, DND1, RXRA, DUS1L, ETNK2, DAB1, WNT3A, RIN3, TCAF1, SLC25A18, ABAT, TRIB1, CHST1, PIP5K1C, RNF145, KIAA1217, TCP10L, BBS5, GGA2, FFAR2, PXK, CLIC6, ZNF615, HSD17B2, EVC, CD200R1L, SPTBN4, KLHL29, ST6GALNAC1, ANKRD23, NCCRP1, MAML1, PRND, CEP41, PIP, HS3ST1, ANKDD1A, PALD1, ZNF318, MAMSTR, CDA, MTERF1, NADSYN1, C4BPA, ACMSD, TRIM2, CCDC177, HMGN4, HOXA2, NBEAL2, DCUN1D3, N4BP1, RFTN2, C10orf88, CHD7, LSM7, ELFN1, KLHL38, KSR1, PCGF3, ABCA10, DDIT4, TSPYL4, TRERF1, SMYD4, SFRP1, MAML2, GOLGA4, SGK1, ARHGEF10, TOP1, AGRN, LYZ, PLEKHF1, IRX1, PNLDC1, TFCP2L1, XDH, GPT, HMG20B, CCDC144A, ANKRD26, ALKBH7, TCEA3, CSRNP3, PIP4P2, RRP15, KIF16B, IL16, NPBWR1, RER1, C19orf38, ATP8B3, ATP6V1C1, IZUMO1, LMOD1, CCDC149, SCMH1, DLX4, ELK3, CST7, GORASP2, RNF207, UNC45A, SGPP2, GLI4, UCN, SAA4, SLX4, LARGE2, PPM1L, OR10AD1, MT4, OR10A4, TRIP6, LHFPL6, LTC4S, CHMP7, ST3GAL6, TNXB, WRAP73, PON3, C1QL3, TENM4, TMEM100, CELSR3, RBM20, STK38L, FRMD4A, EFCC1, KCNK5, CA13, SYTL3, RAB31, UBE3C, COL9A3, PPP1R16B, CHST13, CEACAM18, B3GNT6, ARHGEF16, EFNB2, LATS2, TUBGCP3, KRT31, TSNARE1, AVIL, GJA1, LY6G6D, IRS2, SLC4A11, F2RL1, CERS6, TEDC2, BTNL9, ABLIM3, FGF14, OPLAH, NRXN3, GNPTAB, ULK1, SPATA33, SLC10A1, DRC10, ASAP1, TMEM154, DPF3, TTLL11, OVOL2, BICC1, CLYBL, SERPINB6, OLR1, CELF1, MICAL2, NAPRT, MORN1, SLC51A, SETD1B, SLC9A4, DYNC2I1, CST9L, ITGA9, ITGB7, VWA5B2, ZNF580, TMEM151A, COX19, PLEKHA7, MTLN, FBXO16, GPATCH3, PPFIBP2, UBE2N, CFAP300, WDR27, LRCH3, CLEC1A, EML6, SSU72, ISL1, PPP2R2C, ACAP1, TECPR2, NUAK1, COA8, CUBN, SACK1H, TFAP2B, ARPC1A, CLBA1, VNN1, TNFSF10, MEI1, CDH3, GRID2, TPGS1, ADCY5, TREM2, HLA-DQB2, TTC32, WASF3, TGOLN2, FURIN, BNIP3, PDZRN3, NUP153, CPT2, YLPM1, FLOT1, PCOLCE, TSC22D1, SEMA6C, VPS37B, ARID5B, THEM6, ACTR8, PLK3, NUDT17, ECE1, SH3TC1, NFIB, GTF2B, DSCAM, FLT3, MST1R, SHB, EXOC3L2, AIM2, SLC2A12, AZU1, LIMD2, HLA-DMA, LAG3, MAML3, LMO7, TRIO, FOXF2, TCERG1L, ADRA2A, PLSCR1, CACNA2D1, TMPRSS12, CLN6, TNK1, FNDC1, HLA-DRB5, PPM1F, PPFIA3, C1orf35, ARHGAP23, RASIP1, NCAN, LCP1, TNFRSF9, RBKS, PANX1, ADAMTS17, RNLS, SARM1, CACNG8, QRFP, ZNF831, ATP10A, DRGX, TMEM167B, MAP7D1, SLC22A11, MTMR9, NKD1, LONRF2, CMIP, NKAIN3, PANK4, FAM171A2, ZNF423, BTG2, CIMAP1B, TINAGL1, TBC1D12, METAP1D, SCGB1D1, MAL2, CCDC170, S100A7A, FHAD1, ALAD, DUSP29, ZCCHC14, C7, DLX5, ARHGEF15, PPM1H, RAB40B, MYC, MAST1, ERI3, DOP1B, ESYT2, TMEM190, ATP13A5, TTL, RGS2, KRTAP9-2, WNK4, RESP18, FGF12, DEFB136, TOM1L1, FAM81B, ELL, C3orf62, WDR20, AGK, ZNF232, HOXA5, SFSWAP, POLR1A, JMJD8, C2orf76, LGR4, ATG5, SLC2A5, IGFL3, NKAPL, GJD4, GMDS, RAMP1, CENPB, THSD4, ADARB2, TAF4, PGBD5, SH3BP5L

Column: 1755-8794-6-58-S7.xlsx-Sheet2-Gene_name
Caption: bisulfite sequencing to examine DNA methylation in DS placenta. They found 629 sites in 59**7**  Additional file 7: Table S7Overlap of our DMPs with DMPs from the Jin study [20]  Click here for file
Genes (81): ARHGEF4, ABTB3, ZNF573, KCNA5, CPT1B, HOXA3, ZNF311, TACC2, PRKAR1B, USP29, TRPM2, GYPC, PCDHGA2, TESMIN, NCALD, TBX5, IRX1, PTPRN2, PSMB8, IQSEC3, GRM6, RGMA, FGFR2, SOX1, RESP18, HOXA2, TMC8, KIAA0408, TSPYL5, ALDH1A2, NANOS2, PDZRN4, WDR97, KCNMA1, ROBO2, C5orf52, NKX2-4, ADAMTS10, TGFB1I1, COL24A1, TMIE, MEI1, GSX2, ALKAL2, WNT5A, DES, KCNG2, NPAS4, STAC, FOXE1, MEIS1, PCDH7, DSCAM, NFAM1, COL11A2, PCDHGA5, DENND2D, USP6, ABR, DRD4, SLFN11, VGLL4, SPOCK1, FEZF1, VIM, ANGPTL2, VWC2, REC8, HRH2, LYPD1, SERP2, GSX1, NPBWR1, SDHA, SHOC1, RPS6KA2, BCAT1, SHISA3, WHR1, SLC12A8, CLIC6

Column: 1755-8794-6-58-S3.xlsx-Limma_cluster_overlap-Closest_TSS_gene_name
Caption: our DMPs were also found in Bump Hunter clusters (BH-DMPs) (Figure 2d, Additional file **3**)  Additional file 3: Table S3Table of CpG probes that are significantly differently methylated between DS and control participants and overlap with clusters found to be significantly differently methylated by Bump Hunter  Click here for file
Genes (98): ZFP57, ELL2, SLC52A3, ZNF423, TFAP2C, AP5Z1, LMF1, PPP1R27, AURKC, RNF207, DLX5, ACTA2, EYA4, DIO3, MEI1, CHI3L1, LPP, ZC3H12D, EIF4E, RUNX1, LHX5, SLFN11, APLP2, CDH3, TFAP2B, IFFO1, ZNF544, ABTB3, CD47, LRG1, DDAH2, PLD6, HCN2, PSD4, KCNE1, PON1, CATSPERQ, H3C7, RETREG1, AZU1, CD74, KASH5, UBASH3A, DECR2, MAMSTR, OBP2B, HLA-DQB2, WDR97, TNNI2, PIGZ, CCDC166, NTMT2, GP1BB, SLC38A10, S100A8, GSDMD, MYORG, CMYA5, CELSR3, CCDC177, GNA12, TMPRSS2, SH2B2, GLI2, SPRED3, IL23A, MEIS2, ITGB7, HRH2, UNC45A, LY6G6D, HOXA4, TAPBP, ZNF273, SAMD11, SRCIN1, SGK1, OPLAH, SLC67A1, TNXB, TAP1, REC8, MTLN, EXOC3L2, DDX18, IZUMO1, WHR1, VENTX, NR3C1, HOXA2, ATG4C, SORBS2, CPT1B, MKNK2, PLIN5, CD2, REXO1, LRFN2
